Paper: PMC8011726
Gene lists read by software from the paper's tables and supplementary files (Rummagene). Names were converted to human gene symbols, whatever the organism studied; row order is not kept.

Column: pone.0248375.s002.docx-0-Gene
Caption: displaying significant methylation differences (FDR p-value <0.05) between AD and controls are presented in **S2 Table**  Remaining (119 among 152) differentially methylated significant intragenic CpG markers.(DOCX)  Click here for additional data file
Genes (100): SIRT4, PAQR8, TAL1, SYTL2, ST7L, GRB10, ZNF561, HCST, SCAI, NUP98, KCNH2, ZSCAN26, HIC1, CLCC1, PRDM5, PTPN6, PSMD7, ZNF254, ZXDC, WDSUB1, NPRL3, TRAM1L1, TMIGD1, RBM27, RBM28, TBX2, KIF26A, MAF, KIF19, TMEM220, SOX14, SEC11A, RBFOX1, FAM124B, VAV1, KRT73, COBL, TRIM58, URAD, CTSV, ISOC2, FOXD3, ASCL2, IGSF21, MSMO1, CDK20, PTCH2, KCNK5, TRIM54, VWC2, ATP8A1, HOXB8, CCDC3, HOXC11, ADM, TSTD3P, PRRC2A, CYP1B1, TSHZ3, FGF18, SCYL3, ERV3-1, FGF22, WNT9B, FAM174B, CARS2, COG6, UNC45A, HOXC12, SFMBT2, STT3B, CARM1, CRCT1, PTPRD, TXNIP, ORC5, CTHRC1, NRG1, SARM1, LRATD2, LIAT1, MPP7, FOXN3, ZAR1, SS18L1, TIMM13, WT1, ZFYVE1, CCDC181, IGSF9B, ARHGEF4, CREB5, ANKS1B, HOXA7, ETFBKMT, TRMT61A, ELOVL4, DNAL1, ERO1B, ADRA2B

Column: pone.0248375.s009.docx-0-Gene
Caption: (S8 Table). The related gene (Fig 2) and disease pathways (Fig 3) are depicted. **S9 Table**  List of few genes that were found to be significantly differentially.(DOCX)  Click here for additional data file
Genes (7): MYB, ELOVL4, AGPAT1, NRG1, MYC, LMNA, CR1L
